Paper: PMC9650498
Source: Rummagene, which extracts columns of genes from supplementary tables. Genes are given as human symbols even where the study used another organism, and not in the table's order.

Column: jiac305.nxml--Unnamed_0
Caption: first compared the levels in each of the 3 infection groups (Figure 1 and **Table 1**)  Median Cytokine Concentrations in the Noninfected, Acutely Infected, and Chronically Infected Pregnant Women, and Adjusted P Values for Each Pairwise ComparisonIFN-γIL-12p70CSF2CXCL9CCL2IFN-βIL-4IL-5IL-10IL-6IL-15TNF-αIL-17ACSF3IL-1βIL-18TGF-β, ng/mLCCL5, ng/mLIL-1αCXCL8IL-17FIFN-αCXCL10
Genes (14): CCL2 CSF2 CSF3 CXCL10 CXCL8 CXCL9 IL10 IL15 IL17A IL17F IL18 IL4 IL5 IL6
